Paper: PMC5349245
Gene lists read by software from the paper's tables and supplementary files (Rummagene). Names were converted to human gene symbols, whatever the organism studied; row order is not kept.

Column: sdata201727.nxml--Gene
Caption: To do so, we performed a high similarity (99%) clustering of the reference datasets (**Table 3**)  Number of clusters containing multiple higher level taxonomic groups (phylum, class, order) after 99% similarity clusteringsrRNAlrRNAA6A8COICOIICOIIICytbND1ND2ND3ND4LND4ND5ND6
Genes (12): MT-CO1, MT-CO2, MT-CO3, MT-ND1, MT-ND2, MT-ND3, MT-ND4, MT-ND4L, MT-ND5, MT-ND6, SEMA4D, TWF1
